Paper: PMC7892575 (part 2 of 2)
Source: Rummagene, which extracts columns of genes from supplementary tables. Genes are given as human symbols even where the study used another organism, and not in the table's order.

Column: 41467_2021_21475_MOESM25_ESM.xlsx-Fig_5I-Ensembl_ID; 41467_2021_21475_MOESM25_ESM.xlsx-Fig_5J-Ensembl_ID; 41467_2021_21475_MOESM25_ESM.xlsx-Fig_5K-Ensembl_ID; 41467_2021_21475_MOESM19_ESM.xlsx-Sheet1-Ensembl_ID
Caption: TTP (reduction of bacterial load) at Day 56 (Fig. 5F–K, see Supplementary Data 16, **17**)  Supplementary Data 17
Genes (817): AAK1, ABHD16A, ABI2, ABLIM1, ABTB1, ABTB3, ACAA1, ACSL1, ADAM28, ADAM9, ADAT1, ADGRG3, ADK, ADM, ADNP, AGPAT2, AGTRAP, AHNAK, AIM2, AKAP11, AKIRIN2, AKT3, ALAS1, ALAS2, ALDH3B1, ALG13, ALMS1, ALPL, AMFR, ANGEL2, ANO9, ANPEP, ANXA3, AP2A1, AP2S1, AP3M1, AP5B1, APMAP, ARHGEF9, ARPC1B, ARRB2, ARRDC3, ASGR2, ASPH, ASPHD2, ATF7IP, ATG2B, ATG9A, ATM, ATOSA, ATP1A1, ATP2B1, ATP5F1E, ATP6V0D1, ATPAF1, ATR, B3GNT8, B4GALT5, BAD, BASP1, BATF, BBOF1, BBS9, BDP1, BEND7, BEX3, BIRC6, BLCAP, BMPR1A, BPGM, BRI3, BSG, BST1, BTAF1, C1RL, C2orf42, C9orf78, CA5B, CABIN1, CACNA1E, CAPG, CAPN1, CAPN13, CAPN7, CAPRIN1, CARD19, CARD6, CASK, CASP4, CAT, CBLB, CBS, CCAR1, CCDC124, CCDC71L, CCNDBP1, CCR7, CCSER2, CD151, CD2, CD274, CD28, CD3E, CD40LG, CD47, CD5, CD59, CD63, CD82, CDC25B, CDC34, CDH1, CDIPT, CDK13, CDKAL1, CDKN2D, CEBPA, CEBPB, CEBPD, CEP120, CEP350, CEP95, CERS4, CHD9, CHMP2A, CLASP2, CLCC1, CLDND1, CLEC2D, CLIC1, CLYBL, CMTM2, CMTM3, CNIH4, CNOT11, CNOT6L, COPE, COPS7B, COX18, COX5B, COX6B1, CPEB3, CPSF6, CR1, CR1L, CREB1, CREG1, CST7, CSTA, CTC1, CTSA, CTSD, CTSZ, CYB5B, CYB5R1, CYB5R3, CYBA, CYBC1, CYP20A1, CYP4F12, CYSTM1, CYTIP, DCAF16, DDAH2, DDHD2, DDX10, DDX17, DDX24, DENND11, DENND1C, DENND2D, DENND4C, DET1, DGAT2, DGCR2, DGKH, DHRS13, DHRS7, DLG1, DMTF1, DNAJA4, DOCK10, DOCK11, DOCK9, DOK3, DOK4, DPF2, DROSHA, DSC2, DUSP11, DUSP16, DUSP23, DUSP3, DYNC2H1, DYSF, EDEM2, EEF1AKMT2, EEIG1, EHD1, EIF1B, EIF4E3, ELAVL1, ELOB, ELP1, EMC3, EMILIN2, EML4, ENO2, EPHA4, EPRS1, ERAP1, ESYT2, ETS1, ETS2, EXOC2, F5, FAABTP, FADD, FAM20A, FANCF, FBXO25, FCAR, FCER1G, FCHSD2, FCMR, FCRL3, FERMT3, FES, FGF13, FIS1, FLOT1, FLOT2, FMO4, FNBP4, FOXJ3, FOXN3, FRAT2, FRYL, FTH1, FTL, FUBP1, FURIN, FUT7, FUT8, FYN, FYRD1, GABARAPL2, GADD45A, GADD45B, GALNT14, GAPDH, GARRE1, GATA3, GBA1, GBGT1, GDE1, GET3, GFUS, GK, GLIPR2, GLRX5, GLS, GMPR, GNA15, GNB2, GORASP2, GPAT3, GPATCH8, GPHN, GPR141, GPR146, GPR27, GRAMD1A, GRAMD1C, GRB10, GRINA, GRK6, GSR, GSTO1, GUK1, GYG1, H3-5, HBM, HCK, HDAC4, HDGF, HDHD3, HEATR1, HEATR5B, HEBP1, HHEX, HIVEP2, HK1, HK2, HK3, HNRNPA1, HNRNPDL, HNRNPU, HOMER3, HP1BP3, HPCAL1, HPS4, HPSE, HSP90AB1, HSPA6, HVCN1, IARS1, IFI27L2, IFI30, IFNGR2, IGF2BP2, IKZF3, IKZF5, IL16, IL4R, IL7R, INO80, INPP4B, INTS14, INTS9, IPO7, IPO9, ITGA4, ITGAM, ITGB4, ITK, JMY, JUNB, KAT6B, KCMF1, KCNA3, KCNJ15, KIAA0586, KIAA0753, KIAA0930, KICS2, KIF1B, KIF3C, KLF12, KLHL2, KLHL24, KMT2A, KMT2E, KRABD4, KREMEN1, LAMTOR1, LAMTOR5, LARS1, LCLAT1, LEF1, LEPROTL1, LETMD1, LGALS12, LHFPL2, LILRA5, LILRA6, LIMK1, LIMK2, LIN7A, LMNB1, LNPEP, LNX2, LPCAT2, LRBA, LRG1, LRP10, LRPAP1, LSM10, LSM8, LTB4R, LTBR, LUZP1, LY6G6F, LY9, LYPLA1, MAF1, MAFG, MAGED1, MAGEE1, MALT1, MAP2K2, MAP2K5, MAP2K6, MAP4K1, MAPK3, MAT2A, MAX, MBOAT2, MCOLN1, MCTP1, MDM4, MED14, MED17, METAP1, METRNL, METTL2B, METTL9, MFSD2B, MFSD8, MGAT4A, MICU1, MID2, MIIP, MIMS2, MKRN2, MMP9, MON2, MPHOSPH8, MPIG6B, MPP1, MPRIP, MRPS30, MSL2, MSRB1, MTMR2, MTR, MXD3, MXI1, MYC, MYO9A, NAA15, NAA50, NANS, NARS2, NCBP1, NCF4, NCR3LG1, NDUFA2, NEDD4L, NELL2, NEMP1, NEU1, NFATC3, NFE2, NFX1, NHLRC2, NIPAL3, NKTR, NLRC4, NMT2, NONO, NOP10, NPAT, NPHP3, NQO2, NR3C2, NSUN6, NT5DC1, NUCB1, NUP155, NUP160, NUP205, NUP43, OFD1, OGFOD1, OGT, OSCAR, OSGEPL1, OSM, OXER1, PABPC1, PABPC3, PADI2, PAQR8, PARN, PARP15, PASK, PBX1, PCED1B, PCID2, PCM1, PCYT1B, PDCD7, PDE4DIP, PDE8A, PFKFB3, PGD, PGLYRP1, PGM1, PGS1, PHC1, PHC3, PHF3, PHTF1, PIGU, PIK3R4, PIM3, PINK1, PITPNC1, PKM, PLBD1, PLEK2, PLIN3, PLP2, PLPP6, PNPLA1, PNPLA2, PNPLA6, POLR2B, PPM1M, PPP1R3B, PPP3CC, PPP6R3, PRDM2, PRDX5, PRELID1, PREPL, PRKCD, PRKCQ, PROK2, PRP4K, PRPS1, PRR3, PSENEN, PSMB10, PSTPIP2, PTCH1, PTGER4, PTK2B, PUM2, PYCARD, PYGL, QPCT, QRICH1, RAB20, RAB24, RAB31, RAB32, RAB5IF, RABAC1, RABEP1, RABL2B, RAD23A, RAD23B, RALB, RALGAPA1, RALGAPB, RASGRF2, RASGRP1, RBM25, RBM26, RBM27, RBM4B, RBP7, RCAN3, RCBTB2, RECK, REPS1, REST, RETREG2, RFTN1, RFX7, RGL4, RGS14, RGS19, RIF1, RILP, RIOX2, RNF10, RNGTT, ROPN1L, RPIA, RPL28, RPRD2, RPTOR, RTN4IP1, RTTN, RXRA, S100A12, S100A4, S100A6, S100A8, S100A9, S1PR1, SATB1, SCAF4, SCAF8, SCAI, SCARF1, SCMH1, SCPEP1, SEC23IP, SEC63, SECISBP2, SECTM1, SEMA4A, SENP5, SEPHS2, SEPTIN6, SEPTIN8, SETX, SF1, SF3B1, SFMBT1, SFPQ, SFXN5, SH3BP5L, SH3GL1, SHISAL2A, SHKBP1, SHPRH, SIDT1, SIGLEC9, SIN3A, SIRPD, SIRT1, SKAP1, SLAMF6, SLC12A2, SLC1A5, SLC20A2, SLC22A4, SLC24A3, SLC25A32, SLC25A37, SLC26A8, SLC2A1, SLC2A14, SLC2A3, SLC30A4, SLC37A3, SLC38A1, SLC40A1, SLC41A1, SLC4A1, SLC4A7, SLC66A2, SLC7A11, SLC9B2, SLC9D1, SMAD3, SMARCA2, SMARCC1, SMARCD3, SMCO4, SMG1, SMIM5, SMOX, SNRPA1, SNX18, SNX20, SNX3, SOCS3, SON, SP4, SPINT2, SPRYD4, SPTB, SQOR, SRA1, SRPK1, SRRM1, SRSF1, SRSF5, SSBP2, ST3GAL2, ST3GAL4, ST6GAL1, ST6GALNAC4, STIM2, STK16, STOM, STX10, STX11, STXBP2, STYX, SUPV3L1, SYPL1, TADA1, TAF2, TAF3, TALDO1, TANGO2, TARBP1, TAS2R31, TASOR2, TAX1BP3, TBC1D19, TBCK, TBP, TC2N, TCAF1, TCERG1, TCF12, TCTN1, TDRKH, TECPR2, TECR, TESPA1, TET1, TEX10, TFDP1, TFE3, TFPT, TGFA, TGFBR2, THEM4, THEMIS, TIMM17B, TJAP1, TK1, TKT, TLK2, TLR5, TMEM109, TMEM116, TMEM120A, TMEM138, TMEM150B, TMEM185B, TMEM209, TMEM41A, TMEM63A, TMOD1, TNIP1, TNRC6C, TOLLIP, TOM1, TP53I3, TPP2, TRAF1, TRAF5, TRAPPC5, TRIM25, TRIM28, TRMT2B, TSPO, TSPYL1, TTC17, TTC19, TTC39C, TTC7B, TTI1, TUBB4B, TUG1, TUT4, TWF2, TXK, TXLNG, TXN, TYMP, TYROBP, UBAC1, UBAC2, UBALD2, UBAP1, UBE2D2, UBE2F, UPP1, UPRT, URB2, USB1, USP10, USP24, USP37, UST, UTP20, UTP25, UTP4, VDR, VPS41, VPS52, VPS9D1, VTI1B, VWA8, WASF2, WBP11, WDR13, WDR19, WDR33, WDR7, WDR77, WIPI1, WSB2, WWP1, XK, XPO1, YIF1B, YIPF1, YLPM1, YPEL3, YTHDC1, ZBTB20, ZBTB24, ZBTB4, ZBTB7B, ZC3H6, ZCCHC7, ZDHHC21, ZER1, ZFR, ZMAT5, ZNF160, ZNF207, ZNF208, ZNF318, ZNF354C, ZNF382, ZNF398, ZNF438, ZNF467, ZNF507, ZNF512, ZNF559, ZNF573, ZNF585B, ZNF626, ZNF655, ZNF765, ZNF808, ZNF827, ZNF83, ZNF831, ZNF841, ZNF93, ZNHIT6, ZZZ3

Column: 41467_2021_21475_MOESM12_ESM.xlsx-Supplementary_Data_10-Gene_Symbol; 41467_2021_21475_MOESM11_ESM.xlsx-Supplementary_Data_9-Gene_Symbol
Caption: 34 (see Supplementary Data 9) or exacerbate (HRZE 55, NTZ 21) (see Supplementary Data **10**)  Supplementary Data 10
Genes (822): AAK1, ABHD16A, ABI2, ABLIM1, ABTB1, ABTB3, ACAA1, ACSL1, ADAM28, ADAM9, ADAT1, ADGRG3, ADK, ADM, ADNP, AGPAT2, AGTRAP, AHNAK, AIM2, AKAP11, AKIRIN2, AKT3, ALAS1, ALAS2, ALDH3B1, ALG13, ALG9, ALMS1, ALPL, AMFR, ANGEL2, ANO9, ANPEP, ANXA3, AP2A1, AP2S1, AP3M1, AP5B1, APMAP, ARHGEF9, ARPC1B, ARRB2, ARRDC3, ASGR2, ASPH, ASPHD2, ATF7IP, ATG2B, ATG9A, ATM, ATOSA, ATP1A1, ATP2B1, ATP5F1E, ATP6V0D1, ATPAF1, ATR, B3GNT8, B4GALT5, BAD, BASP1, BATF, BBOF1, BBS9, BDP1, BEND7, BEX3, BIRC6, BLCAP, BMPR1A, BPGM, BRI3, BSG, BST1, BTAF1, C1RL, C2orf42, C9orf78, CA5B, CABIN1, CACNA1E, CAPG, CAPN1, CAPN13, CAPN7, CAPRIN1, CARD19, CARD6, CASK, CASP4, CAT, CBLB, CBS, CCAR1, CCDC124, CCDC71L, CCNDBP1, CCR7, CCSER2, CD151, CD2, CD274, CD28, CD3E, CD40LG, CD47, CD5, CD59, CD63, CD82, CDC25B, CDC34, CDH1, CDIPT, CDK13, CDKAL1, CDKN2D, CEBPA, CEBPB, CEBPD, CEP120, CEP350, CEP95, CERS4, CHD9, CHMP2A, CLASP2, CLCC1, CLDND1, CLEC2D, CLIC1, CLYBL, CMTM2, CMTM3, CNIH4, CNOT11, CNOT6L, COPE, COPS7B, COX18, COX5B, COX6B1, CPEB3, CPSF6, CR1, CR1L, CREB1, CREG1, CST7, CSTA, CTC1, CTSA, CTSD, CTSZ, CYB5B, CYB5R1, CYB5R3, CYBA, CYBC1, CYP20A1, CYP4F12, CYSTM1, CYTIP, DCAF16, DDAH2, DDHD2, DDX10, DDX17, DDX24, DENND11, DENND1C, DENND2D, DENND4C, DET1, DGAT2, DGCR2, DGKH, DHRS13, DHRS7, DLG1, DMTF1, DNAJA4, DOCK10, DOCK11, DOCK9, DOK3, DOK4, DPF2, DROSHA, DSC2, DUSP11, DUSP16, DUSP23, DUSP3, DYNC2H1, DYSF, EDEM2, EEF1AKMT2, EEIG1, EHD1, EIF1B, EIF4E3, ELAVL1, ELOB, ELP1, EMC3, EMILIN2, EML4, ENO2, EPHA4, EPRS1, ERAP1, ESYT2, ETS1, ETS2, EXOC2, F5, FAABTP, FADD, FAM20A, FANCF, FBXO25, FCAR, FCER1G, FCHSD2, FCMR, FCRL3, FERMT3, FES, FGF13, FIS1, FLOT1, FLOT2, FMO4, FNBP4, FOXJ3, FOXN3, FRAT2, FRYL, FTH1, FTL, FUBP1, FURIN, FUT7, FUT8, FYN, FYRD1, GABARAPL2, GADD45A, GADD45B, GALNT14, GAPDH, GARRE1, GATA3, GBA1, GBGT1, GDE1, GET3, GFUS, GK, GLIPR2, GLRX5, GLS, GMPR, GNA15, GNB2, GORASP2, GPATCH8, GPHN, GPR141, GPR146, GPR27, GRAMD1A, GRAMD1C, GRB10, GRINA, GRK6, GSR, GSTO1, GUK1, GYG1, H3-5, H3C3, H3C7, HBM, HCK, HDAC4, HDGF, HDHD3, HEATR1, HEATR5B, HEBP1, HHEX, HIVEP2, HK1, HK2, HK3, HNRNPA1, HNRNPDL, HNRNPU, HOMER3, HP1BP3, HPCAL1, HPS4, HPSE, HSP90AB1, HSPA6, HVCN1, IARS1, IFI27L2, IFI30, IFNGR2, IGF2BP2, IKZF3, IKZF5, IL16, IL4R, IL7R, INO80, INPP4B, INTS14, INTS9, IPO7, IPO9, ITGA4, ITGAM, ITGB4, ITK, JAG1, JMY, JUNB, KAT6B, KCMF1, KCNA3, KCNJ15, KIAA0586, KIAA0753, KIAA0930, KICS2, KIF1B, KIF3C, KLF12, KLHL2, KLHL24, KMT2A, KMT2E, KRABD4, KREMEN1, LAMTOR1, LAMTOR5, LARS1, LCLAT1, LEF1, LEPROTL1, LETMD1, LGALS12, LHFPL2, LILRA5, LILRA6, LIMK1, LIMK2, LIN7A, LMNB1, LNPEP, LNX2, LPCAT2, LRBA, LRG1, LRP10, LRPAP1, LSM10, LTB4R, LTBR, LUZP1, LY6G6F, LY9, LYPLA1, MAF1, MAFG, MAGED1, MAGEE1, MALT1, MAP1LC3B2, MAP2K2, MAP2K5, MAP2K6, MAP4K1, MAPK3, MAT2A, MAX, MBOAT2, MCOLN1, MCTP1, MDM4, MED14, MED17, METAP1, METRNL, METTL2B, METTL9, MFSD2B, MFSD8, MGAT4A, MICU1, MID2, MIIP, MIMS2, MKRN2, MMP9, MON2, MPHOSPH8, MPIG6B, MPP1, MPRIP, MRPS30, MSL2, MSRB1, MTMR2, MTR, MXD3, MXI1, MYC, MYO9A, NAA15, NAA38, NAA50, NANS, NARS2, NCBP1, NCF4, NCR3LG1, NDUFA2, NEDD4L, NELL2, NEMP1, NEU1, NFATC3, NFE2, NFX1, NHLRC2, NIPAL3, NKTR, NLRC4, NMT2, NONO, NOP10, NPAT, NPHP3, NQO2, NR3C2, NSUN6, NT5DC1, NUCB1, NUP155, NUP160, NUP205, NUP43, OFD1, OGFOD1, OGT, OSCAR, OSGEPL1, OSM, OXER1, PABPC1, PABPC3, PADI2, PAQR8, PARN, PARP15, PASK, PBX1, PCED1B, PCID2, PCM1, PCYT1B, PDCD7, PDE4DIP, PDE8A, PFKFB3, PGD, PGLYRP1, PGM1, PGS1, PHC1, PHC3, PHF3, PHTF1, PIGU, PIK3R4, PIM3, PINK1, PITPNC1, PKM, PLBD1, PLEK2, PLIN3, PLP2, PLPP6, PNPLA1, PNPLA2, PNPLA6, POLR2B, PPM1M, PPP1R3B, PPP3CC, PPP6R3, PRDM2, PRDX5, PRELID1, PREPL, PRKCD, PRKCQ, PROK2, PRP4K, PRPS1, PRR3, PSENEN, PSMB10, PSTPIP2, PTCH1, PTGER4, PTK2B, PUM2, PYCARD, PYGL, QPCT, QRICH1, RAB20, RAB24, RAB31, RAB32, RAB5IF, RABAC1, RABEP1, RABL2B, RAD23A, RAD23B, RALB, RALGAPA1, RALGAPB, RASGRF2, RASGRP1, RBM25, RBM26, RBM27, RBM4B, RBP7, RCAN3, RCBTB2, RECK, REPS1, REST, RETREG2, RFTN1, RFX7, RGL4, RGS14, RGS19, RIF1, RILP, RIOX2, RNF10, RNGTT, ROPN1L, RPIA, RPL28, RPRD2, RPTOR, RTN4IP1, RTTN, RXRA, S100A12, S100A4, S100A6, S100A8, S100A9, S1PR1, SATB1, SCAF4, SCAF8, SCAI, SCARF1, SCMH1, SCPEP1, SEC23IP, SEC63, SECISBP2, SECTM1, SEMA4A, SENP5, SEPHS2, SETX, SF1, SF3B1, SFMBT1, SFPQ, SFXN5, SH3BP5L, SH3GL1, SHISAL2A, SHKBP1, SHPRH, SIDT1, SIGLEC5, SIGLEC9, SIN3A, SIRPD, SIRT1, SKAP1, SLAMF6, SLC12A2, SLC1A5, SLC20A2, SLC22A4, SLC24A3, SLC25A32, SLC25A37, SLC26A8, SLC2A1, SLC2A14, SLC2A3, SLC30A4, SLC37A3, SLC38A1, SLC40A1, SLC41A1, SLC4A1, SLC4A7, SLC66A2, SLC7A11, SLC9B2, SLC9D1, SMAD3, SMARCA2, SMARCC1, SMARCD3, SMCO4, SMG1, SMIM5, SMOX, SNRPA1, SNX18, SNX20, SNX3, SOCS3, SON, SP4, SPINT2, SPRYD4, SPTB, SQOR, SRA1, SRPK1, SRRM1, SRSF1, SRSF5, SSBP2, ST3GAL2, ST3GAL4, ST6GAL1, ST6GALNAC4, STIM2, STK16, STOM, STX10, STX11, STXBP2, STYX, SUPV3L1, SYNRG, SYPL1, TADA1, TAF2, TAF3, TALDO1, TANGO2, TARBP1, TAS2R31, TASOR2, TAX1BP3, TBC1D19, TBCK, TBP, TC2N, TCAF1, TCERG1, TCF12, TCTN1, TDRKH, TECPR2, TECR, TESPA1, TET1, TEX10, TFDP1, TFE3, TFPT, TGFA, TGFBR2, THEM4, THEMIS, TIMM17B, TJAP1, TK1, TKT, TLK2, TLR5, TMEM109, TMEM116, TMEM120A, TMEM138, TMEM150B, TMEM185B, TMEM209, TMEM41A, TMEM63A, TMOD1, TNIP1, TNRC6C, TOLLIP, TOM1, TP53I3, TPP2, TRAF1, TRAF5, TRAPPC5, TRIM25, TRIM28, TRMT2B, TSPO, TSPYL1, TTC17, TTC19, TTC39C, TTC7B, TTI1, TUBB4B, TUG1, TUT4, TWF2, TXK, TXLNG, TXN, TXNIP, TYMP, TYROBP, UBAC1, UBAC2, UBALD2, UBAP1, UBE2D2, UBE2F, UPP1, UPRT, URB2, USB1, USP10, USP24, USP37, UST, UTP20, UTP25, UTP4, VDR, VPS41, VPS52, VPS9D1, VTI1B, VWA8, WASF2, WBP11, WDR13, WDR19, WDR33, WDR7, WDR77, WIPI1, WSB2, WWP1, XK, XPO1, YIF1B, YIPF1, YLPM1, YPEL3, YTHDC1, ZBTB20, ZBTB24, ZBTB4, ZBTB7B, ZC3H6, ZCCHC7, ZDHHC21, ZER1, ZFR, ZMAT5, ZNF160, ZNF207, ZNF208, ZNF318, ZNF354C, ZNF382, ZNF398, ZNF438, ZNF467, ZNF507, ZNF512, ZNF559, ZNF573, ZNF585B, ZNF626, ZNF655, ZNF765, ZNF808, ZNF827, ZNF83, ZNF831, ZNF841, ZNF93, ZNHIT6, ZZZ3

Column: 41467_2021_21475_MOESM9_ESM.xlsx-Supplementary_Data_8-Gene; 41467_2021_21475_MOESM10_ESM.xlsx-Supplementary_Data_9-Gene
Caption: expression of 144 validated TB inflammatory transcripts and exacerbates only 13 (see Supplementary Data **7**)  Supplementary Data 7
Genes (340): ABCA1, ABCA13, ADM, AFF1, AHSP, AIM2, AJAP1, AK4, AK5, ALAS2, ANKDD1A, ANKRD22, ANXA3, AP5B1, APOL1, APOL2, APOL4, APOL6, AQP10, ARL17B, ASGR2, ASIC1, ASPHD2, ASPRV1, ATF3, ATP8A2, AZU1, BATF2, BCAM, BCAT1, BEND7, BHLHE41, BMAL2, BMX, BPI, BTNL9, C1QA, C1QB, C1QC, C1QTNF3, C2, C3AR1, CACNA1E, CALHM6, CAMP, CASP5, CCR9, CD177, CD209, CD274, CD300LD, CDCP1, CEACAM1, CEACAM6, CEACAM8, CENPK, CETP, CHPT1, CIMAP1B, CLEC4D, CLEC6A, CMPK2, COCH, COL17A1, COL4A3, COL5A3, COLGALT2, CRISP3, CXCL10, CYB561, CYP26B1, DDIAS, DDX60, DDX60L, DEFA3, DEFA4, DEGS2, DHRS9, DOCK4, DOK7, DRC8, DSC2, DUSP2, DUSP3, DYSF, EIF3CL, ELANE, EML5, EML6, EPB41L3, EPSTI1, ESPN, ETV7, EXOC3L1, FAM167A, FAM20A, FBLN2, FBXO6, FCGR1A, FCGR3B, FLVCR2, FN1, FRMD3, FZD5, G0S2, GADD45G, GAS6, GASK1B, GBP1, GBP2, GBP3, GBP4, GBP5, GBP6, GCH1, GDF7, GGT5, GK, GM2A, GPER1, GPR84, GRAMD1B, GRIN3A, GSTM3, GYPB, H2BC12, H2BC18, H4C8, HBD, HBG1, HP, HPCAL4, HRK, HS3ST1, IDO1, IFI27, IFI35, IFI44, IFI44L, IFI6, IFIH1, IFIT2, IFIT3, IFITM1, IFITM3, IGF2BP3, IL15, IL15RA, IL27, IRF1, IRF7, ISG15, ISM1, ITGA2B, ITGA7, JAK2, JCHAIN, KCNJ15, KCNJ2, KCNMA1, KIR3DL2, KLC3, KLF5, KLHDC7B, KLHDC8B, KLKB1, KLRC2, KNDC1, KREMEN1, KRT1, LAMP3, LAP3, LCN2, LEF1, LGALS3BP, LHFPL2, LILRB4, LIMK1, LIMK2, LIPN, LPL, LRRK2, LRRN1, LRRN3, LTF, LY6E, LYPD2, MAP7, MARCO, MCEMP1, MED12L, MGAM2, MMP8, MMP9, MMRN1, MOV10, MPO, MS4A4A, MSR1, MSRB2, MT2A, MUC1, MXRA8, MYL9, MYOF, NAIP, NINL, NOG, NPAS2, NRN1, NSG1, NTNG2, OAS1, OAS2, OAS3, OASL, OLFM4, OLR1, OSM, OTOF, P2RY14, P2RY6, PARP14, PARP9, PDCD1LG2, PDE9A, PEG10, PGLYRP1, PHF24, PIK3AP1, PLAAT5, PLEK2, PLSCR1, PLXNB3, PML, PODN, PROS1, PRRG4, PRRT2, PRTN3, PRUNE2, PSMB9, PSTPIP2, RAB20, RAB39A, RAB6B, RAP1GAP, REG4, RHBDF2, RHCE, RMI2, RNF213, RPS26, RSAD2, RTP4, RTP5, RUFY4, S100A12, S100A8, S100A9, S100B, SAMD14, SAMD4A, SAMD9L, SCARF1, SCO2, SDC1, SDC2, SDC3, SECTM1, SELENBP1, SERPINB10, SERPING1, SIGLEC1, SIGLEC11, SIGLEC14, SIGLEC5, SIGLEC8, SLAMF8, SLC16A11, SLC26A8, SLC49A3, SLC4A1, SLC6A12, SLC6A8, SLC6A9, SMARCD3, SMCO4, SNCA, SOCS1, SOCS3, SORT1, SPATC1, SPATS2L, SPNS3, SPTB, STAT1, STAT2, STX11, SUCNR1, TAP1, TAP2, TCN2, TFEC, TGM2, TIFA, TIMM10, TLR5, TMEM140, TMEM150B, TMEM51, TMEM92, TMT1B, TNFAIP6, TNFSF10, TNFSF13B, TNFSF15, TPPP, TRIM22, TRIM6, TRPV4, TSPEAR, TTC24, TYMP, UBE2L6, VAMP5, VPS9D1, WARS1, WDFY1, WHRN, XAF1, XCR1, XK, XRN1, YBX3, ZBP1, ZDHHC19, ZNF365, ZNF391, ZNF662
